Paper: PMC12001448
Gene lists read by software from the paper's tables and supplementary files (Rummagene). Names were converted to human gene symbols, whatever the organism studied; row order is not kept.

Column: 40001_2025_Article_2568.nxml-Table_4-Predictor_variable
Genes (9): WWP1, ZNF91, NFKBIA, RP2, VPS35, SLC75A1, TBC1D2, UBQLN2, SH3GLB2

Column: 40001_2025_Article_2568.nxml-Table_5-mRNA
Genes (6): UBQLN2, NFKBIA, SH3GLB2, VPS35, WWP1, TBC1D2

Column: 40001_2025_Article_2568.nxml-Table_6-TF
Genes (13): SPI1, RAD21, RELA, ERG, CTCF, MYC, NRF1, CEBPA, ESR1, MAX, CEBPB, FOXA1, RUNX1
